Paper: PMC11358930
Gene lists read by software from the paper's tables and supplementary files (Rummagene). Names were converted to human gene symbols, whatever the organism studied; row order is not kept.

Column: vetsci-11-00376.nxml-Table_1-Gene_Name
Genes (13): ALDH1L2, SLC34A2, FGF21, GAPDH, SERPIND1, PLXNA2, NAPRT, NOXO1, GJA1, TRIB3, MMP9, ESRP1, MMP13
